Source: Rummagene, which extracts columns of genes from supplementary tables. Genes are given as human symbols even where the study used another organism, and not in the table's order.

Genes (65): ACTG1 ALYREF ARCN1 BAIAP2 CAPZA1 CAPZA2 CCT3 CCT5 CCT6A CCT7 CCT8 CLTC CORO1C CORO2A DBN1 DDX17 DDX39B EEF1B2 EZR FUS FXR1 GAPDH GFPT1 GNB1 GTPBP4 HNRNPK HNRNPM HSP90AB1 HSPA5 HSPA8 HSPD1 IMMT JUP KRT1 KRT10 KRT2 KRT9 LIMA1 LMNA LRCH3 MCM7 ME1 MISP MYH9 MYO1C NCBP1 NDUFS1 NONO PABPC1 PABPC4 PFKP PKM PLEC PPP1CA PRKCSH RPN2 RPS3A SARNP SEC23B TAB1 TCP1 THOC1 WDR1 XRCC5 ZNF185
Column: 41392_2022_1096_MOESM17_ESM.xlsx-Proteins_interacted_with_DDX39B-Unnamed_2
Caption: To elucidate the molecular mechanism of DDX**3**  Supplemental Table 3

Paper: PMC9381590
